Source: Rummagene, which extracts columns of genes from supplementary tables. Genes are given as human symbols even where the study used another organism, and not in the table's order.

Genes (45): CD300C CDC42EP4 CFAP157 CLCA1 COG2 CPLANE1 DGKI DNAH9 DOCK11 DOCK7 EPB41 ERICH2 FCRL1 FLT1 GLIS1 GPC3 ITGA10 KCNT2 LCN2 LHFPL4 LRP12 LUZP4 MAN2A1 MINDY1 MIPEP MOSPD3 NBPF4 NCKAP5L NOX1 OR13F1 P2RY4 PAM PAOX PIGQ PM20D1 RIPOR2 RNF213 RPS28 SH3PXD2A SLC12A5 SLC17A7 SLC24A2 SPMAP1 TP53 TRO
Column: mmc1.pdf-113-ATP13A2

Paper: PMC11326956
